Paper: PMC9297641 (part 48 of 92)
Source: Rummagene, which extracts columns of genes from supplementary tables. Genes are given as human symbols even where the study used another organism, and not in the table's order.

Column: 12920_2022_1306_MOESM3_ESM.xlsx-GO_gene_sets_used_in_the_GSEA-Unnamed_115
Caption: Additional file 3. GO and KEGG gene sets used in the GSEA
Genes (1173): JAK3, PDE3B, ZSWIM6, CHSY1, SCRN2, PTPRS, RAC2, FGF17, CRIPT, GTF2H5, SLC39A6, FOS, PSMB2, LDHA, KIF5B, CDC27, HEXB, ATPAF2, RPS28, RPS17, GABRA5, ENPP2, SYT5, CLEC3B, OR8A1, BMP2, IL2RB, RFXAP, CDC42, PDYN, PSMB4, ATP13A2, NPM1, EXOSC2, TLR3, MAN1B1, NOX4, SLC25A20, ZNF408, HEXA, PAX8, PKHD1, CD86, PDGFRB, EED, DHX16, PHLDB2, ARL4D, GABPA, MMP1, GDNF, GRAMD1C, TBK1, SRY, CD14, ANK1, GRK5, PLVAP, PGLS, ACOX3, MOAP1, PRDM5, SLC9A1, FBXL7, MKNK2, VAV1, DPY19L1, SCNN1B, PPARD, RPS6KA2, GNB5, NLGN1, GPR35, LMOD3, ARHGDIA, SEMA5A, RAB11A, PEPD, DYNC1H1, TRIO, AP3B1, MMAA, GLUD1, MAP4, DNMT3A, CYP2S1, PRKAR2B, ARHGEF7, TASP1, MAPK8IP2, LEF1, DMXL2, KIF14, IQCB1, EPOR, HGS, TGFB3, SLC39A1, ATP6V0C, OR4F3, TLR4, PHACTR2, PPM1A, KCNAB2, HES5, NKX3-1, CEP290, DEGS1, IGFBP2, ATP8B4, RAPSN, RNF125, RARRES2, REST, PLOD2, DCHS1, AP4M1, PRKAA1, RHOQ, ATP8A2, KIF7, RPL18, AKR1D1, DMPK, NHERF1, CEACAM6, TCF7L2, GPX1, GAPVD1, ABL1, TRIP11, MSH2, CAPG, PTCH2, SPINK9, TRH, NCOA5, TSPY2, ZNF81, EXTL3, DGCR8, TRAIP, CA4, ROCK1, ARHGEF18, MX1, PIK3R5, SCTR, INPP5B, SMARCD3, BRAF, ZBTB20, LMOD1, HLA-E, SLC35A2, AIPL1, INPP5D, CD80, SLC20A2, NDFIP1, SLC22A1, ITGB2, MAN2B1, MAP3K9, TGFBR2, WNT3, TRPM4, IQGAP1, PSMB7, PAPSS2, GAS6, SLC29A2, ING2, BAG3, HLA-DRB5, PDPK1, MED25, MAP2K6, MAP3K5, MYH7, PRKD3, PDE8B, SFRP2, TIMM9, RAP1B, ETNK2, PPP3CA, KCNMA1, F5, IMPA1, GJB1, SNAP23, OBSL1, GNRH1, PPP2R1A, STC1, SLC25A24, ATP2A2, NIPBL, LGALS9, CCL21, COG6, NUP85, ITPR1, PQBP1, TPM3, IDH1, MYL2, ALOX15, APLN, PPP1R15A, BTK, LAX1, PAQR8, BRCA1, RNF180, PHEX, DEFB128, CENPF, PLCG2, UBL5, PIGY, SLC12A6, MDM2, MTA3, BAMBI, SYNE1, CHN1, PSMB10, KIF13A, IL6, FIGNL1, ENPP7, ABCB11, MKKS, FZD5, TOR1AIP1, ITGB3, ELN, LTB, MLLT6, SCN1B, ITGA2B, SLC25A1, IL18, VAMP8, TNFSF18, EHMT1, PIGO, ATAD1, LAMP1, IL4, CALR, WDR73, BAP1, PPIB, ABCC6, SLC35D1, HMGB2, PEX13, MAPKAPK5, TLN1, ZNF41, SETDB2, DCTN1, KREMEN2, BIRC3, GATA2, TBC1D7, ABCG1, HIVEP2, GEMIN4, SUCLA2, WAC, TNFAIP3, ITGA2, PINK1, MRPL45, LSG1, SLC23A2, CLEC12B, PRDX2, ALS2, TGDS, CACNG8, TRIM32, JMJD1C, LEFTY2, TCF15, GCG, AGPAT3, SMARCA4, PIGA, RENBP, EFNB1, VPS37C, NBN, COG4, CFLAR, PCK2, RPL10A, PRKCE, TBXA2R, VRK3, BRSK1, POM121, NVL, PROK2, PTGER1, PFN3, GNB2, PRKCD, HTRA2, MYCBP, RET, NUP43, RYBP, ARL3, GALNT2, CCDC62, RARA, PSMC1, LAMC1, LRP5, DUSP22, PTPN3, SMUG1, GNAS, HSPG2, OPA1, ERF, RHEB, IFT88, BCR, PIK3C2A, ITGA3, DCLRE1A, MACF1, TGFBR3, RDH11, PIK3CA, PSMD9, NOL3, TOE1, MYOG, USH2A, KEAP1, ATP2B1, RHOBTB2, FTL, DGAT2, AMY1B, RPS5, IFNG, RPS7, TBX20, BTG2, NT5DC3, GNA15, FOXP3, TNFSF13, MYO9A, LCK, FSCN3, USP30, ASMTL, OR5T3, BBS2, TEAD4, PRTN3, RELN, GLUD2, LRBA, SNRPB, RASSF2, CIZ1, CNGA3, SKI, ZIC2, TBX18, BLOC1S3, NEUROD2, TNPO1, ERCC4, AUTS2, CRKL, MYOZ1, IGF1R, SLC22A13, SUPT4H1, MORF4L2, NOTCH1, HMOX1, CDKN2C, PRKAR1A, YWHAZ, BMP7, EVC2, GAPDH, HSD3B7, PHF6, BLM, MAN1C1, PFKFB2, PURA, DPF2, CNOT8, TXNDC12, LAMA3, KLC2, LDLR, SPINK5, STEEP1, NUP62, PIK3CB, POLA1, TPR, TNNT1, P2RX1, FCHSD2, PRKCZ, NQO2, KREMEN1, MYLK2, FAM111A, LIMS1, HDAC1, FBXL4, CXCL16, HTRA1, UBB, CTSC, NPHP3, ATP2B4, NCOA1, NCOA3, FBXW11, RBPJ, SMYD3, CCDC8, PEF1, NDE1, RPL26, PDHX, KSR1, ANTXR2, DES, B2M, PLP1, HOXA7, ST3GAL3, CD28, DNAJB6, TSC1, JUNB, MECP2, RPS6, SNX5, RIPK2, GPX2, RIN2, DLAT, PLCG1, UNC50, AIP, DEPDC5, SPI1, CHRNG, THBS3, PRKCH, RPS29, SLC1A3, PARN, VANGL1, BCL2L1, HPN, UBC, NLRP3, IL21, NSD1, LGMN, PLEK2, GBA1, GLA, SMO, SEMA5B, DYNLL1, EGR2, CCR1, RTTN, BCL2, UBE2A, CALCOCO1, GNS, ERCC5, TCF4, DDX21, UBE2V1, AUH, C1GALT1C1, MRPL23, CPNE7, GJB3, PSMC5, CRNKL1, PIGL, ATP6V0B, SLC43A1, TIAM1, ALDH18A1, PCYT1A, WT1, CALM1, PIK3CD, RPL37, SOCS2, ABL2, NCOR1, DZIP1L, ASPM, RGS17, RTN4IP1, SMCP, IFT122, TAC3, EPS8, CCNB1IP1, GTSE1, PRPF8, KIF25, HINT1, CDH26, NLGN3, APP, PSMD8, TSC2, NSUN2, JAG1, TBP, TGFBR1, HMX1, COL11A2, SQSTM1, UCHL5, TLR8, KIT, MYEF2, COTL1, CYFIP1, CLTC, YWHAB, MYO7A, IAPP, SLC6A8, POLR2G, SMC3, PCM1, PSMD2, CCDC66, MEFV, UPF3B, SLC1A5, NPHP4, FBXL19, POLR2A, TKT, FGF9, TMEM14B, MYLK, HSPE1, GPS2, CASP8, FREM2, CALCR, DHTKD1, LAMB2, DYNC2LI1, STOML2, BAZ1B, ATP1B2, THOC2, SCN5A, TMF1, TNFRSF1B, CLEC7A, VAMP3, CCL20, G6PC3, ACP5, CRISPLD2, GAB1, HTR2A, ALG8, NOS1, MS4A1, CAPZA2, FOXC2, RNF40, TMEM67, DERL3, B3GAT3, IRF2BP2, BRIP1, ZDHHC9, LCE5A, RFNG, CLDN17, CD74, JARID2, OGT, TTR, RAE1, ANXA6, KCNB1, BMF, SRI, ADAM17, ACAT1, PTK2, TP53, ACTL6B, SDHB, KLHL7, UMPS, CDK5R1, TTC12, APOA1, AGMAT, SPTBN1, HBB, CDK8, IGFBP1, CYB5R4, MAT2A, ARL16, OXCT1, CSF1R, JUP, SLC29A3, CEP57, RAB13, SIN3A, SH3GL2, POLR3K, CCL19, SUMO4, LPL, PSAP, RFX4, SLC1A4, IRF2BP1, EIF2AK3, CRTC1, HSPA5, SLC12A5, USP7, RHOA, SHPRH, VDR, SERPINA1, DLX4, FOXJ1, ATG5, AP4B1, TP53BP1, MAP1A, GMPPA, SATB2, SMAD3, PML, PDE2A, RYR2, FGF23, TNNI3, ATP6V0D2, ERCC6, KCNQ1, DCX, KRT16, ACAT2, ESPN, SLC4A1, PAOX, MAPK1, ZC3H8, INSR, GATAD2B, IL1RAPL1, PSMA1, ATP1A3, SLC6A11, COL13A1, FUT8, SHROOM4, WAS, FADS2, HPGD, GEMIN5, AJAP1, SLC22A5, BUB3, RBM10, PDP2, MAG, COLQ, KIF27, PTPN11, ANGPTL6, GNPTAB, GPC3, TRAF3IP2, AP4S1, TMCO1, SLC8A3, PSMD10, IFIH1, PLXND1, POLR3A, ANKH, POLG2, STX8, LEP, HMGA2, COX10, PDGFB, SAR1B, CACNA1B, POMT1, GPM6A, SGSH, TCOF1, TRIM39, CSF3R, PDGFRL, MARS2, MAP1LC3A, YWHAE, CHD7, NDUFS2, IL1B, CCNB1, CDC42EP4, OAT, KIF1B, LAS1L, TGM1, SIX3, BLK, CEP135, RPS10, TMEM102, HMGCL, CORO1B, CDH23, APOL2, APH1A, BGN, SMARCB1, PGAM1, IMPACT, CBL, PIK3C2B, GOT2, HACE1, HADHA, TMOD4, ERCC3, MSR1, GSN, PSMB9, TNF, ALK, PLK1, F11, OTX2, SPP1, CCDC22, MYO1C, TRAF7, PPARG, MYO5B, TYROBP, RPS19, IRX3, MDM4, ETFDH, ALDOA, NUP98, AQP1, ELOVL2, LTBP4, ITGB1BP1, GPKOW, TRAF6, HSD17B4, MRPS7, CBLB, SMAP1, WASL, TNIK, SFRP1, MAP2K1, TIAM2, GRIA3, OXA1L, RRAS, INPP5A, XRCC6, POT1, BAD, GSTO1, ATN1, SREBF1, PRMT7, PRMT8, EIF4ENIF1, HLA-F, HDAC4, COG8, BECN1, MTMR14, ITPKB, CYB5R3, GPR55, CTCF, NLN, IGF1, LRPAP1, SOX12, SYNJ1, RPL10, CACNA1E, MMP8, HLA-DPA1, PPWD1, FYN, UGP2, APEX1, SEMA6D, SLC9A2, PCSK9, EXT1, CHD4, PHF8, SLC16A2, DUSP16, CUL3, TTN, MAP2K2, IL6R, ARL6IP1, SIPA1, ACTN2, ERCC2, GHSR, PER1, HLA-DRB1, PACS2, FADS3, CDC25C, TGFA, TOP2B, HDAC6, AP3B2, LPIN1, OR51Q1, TACR3, NF1, LMNA, ATR, HESX1, ACADM, USP8, NDRG4, GRK4, WNT16, MYH9, BCL6, ARID1A, CPSF1, SNTB1, COL18A1, PTEN, WRN, CREBBP, LYN, FRMPD4, ATRX, GPR27, RORC, SGPP1, ACHE, TERF1, CLCN7, PAK2, SYT7, RAB11FIP5, MAP2K4, ABCA5, WIPI1, GNAL, PDHA1, RGL3, ACTR8, CAMK2G, WNK2, STK10, RPL36A, ABCD1, EDA, LETM1, ACTB, PSD2, ICAM1, DLST, EPGN, KMO, NRBP2, PNPT1, GP1BA, FANCD2, CNKSR2, COMT, ODC1, GEMIN6, PENK, TMSB4X, HRAS, RPS9, FMOD, RAB25, RPL29, HMGCS1, SH3KBP1, SMS, ELOVL4, SERPINA9, MAX, SERPING1, ERCC8, PERP, DUSP26, RNF5, IKBKB, FANCF, ITGB1BP2, DNAI1, PF4, MINK1, BBS4, TRAF3, ABCB1, TCF12, COQ9, CANT1, TFR2, SPIB, SLC6A20, HLA-DQA1, RANBP2, GRIN2A, FBXO7, HSP90AA1, IFT57, EPAS1, STAR, SNW1, ASCL2, BBS7, ATP1B1, MAPK8, ZDHHC20, ENTPD5, DHX38, GRIN2B, PLXNB1, PIN1, PLCE1, FZD2, BMP5, KCNK1, SESN1, LAMA2, LARS2, COL7A1, SRP68, GPAA1, FTSJ1, AKR1C3, MARK3, GLTP, PTGER2, STAG2, ASB1, IFIT1, FADD, CCL16, NFIX, HSD17B7, EEF1A2, ATF4, INVS, HSPB1, PRNP, PSEN1, TYSND1, PPT1, MTFMT, POLR3B, VCP, B4GALT2, CHST3, ENPP1, LATS1, RAD51, NEDD4, PLEKHA5, INS, SNCA, WDR19, CDC25B, ATP6V1A, NKAP, PPIA, EP300, GOLPH3, PEX6, GAS1, CCDC3, SLC39A8, TAF9, CD81, FOXRED1, UBE2O, OR4D6, TLX2, HP, FLNA, GBX2, CLIC3, IGHMBP2, PSMD12, FAM53B, MUC5AC, ODAD4, HOXA9, LCN12, KIF2B, UBE2T, WDR26, SLC8A1, KIF13B, PAFAH1B1, ALOX12, SET, NSDHL, ELOVL5, NCDN, LRP12, BOK, RPS3, PAK3, PLRG1, NONO, RIT1, PFKL, ITGB3BP, MPST, PPP2R2B, TGFB1, RELA, DNAJC5, CCL5, NCK1, TNKS, CNTNAP2, STEAP4, PRDM14, EBF3, CAV3, TAF1, CCL4, RNF113A, KL, PIGB, PTPRM, TUBB2B, SCN3A, CPEB4, PSMD3, CAV1, SMARCC2, ATP1A1, STXBP1, TRPC6, AFF4, PSME4, OR52D1, PAK6, SOX8, CDC6, IL11RA, IFT80, PLAGL1, MCTP1, TAC4, NEFL, GYPC, WDR48, TARDBP, NOTCH2, PGAP1, RAB23, MDK, BUB1B, DACT1, PGGT1B, TTC7A, WNT7A, IL10, DNAJC6, XPO1, RAP1GDS1, CNOT6, MYO1G, HAO1, C3, KLRK1, PFN4, DYNC2H1, PEX10, CIITA, CREB3L1, KCNK15, CRB1, PYGL, SIN3B, EPB42, ARRB2, MYO10, DPAGT1, WIPF1, NEK2, KCNK9, PACSIN1, NR3C1, FFAR3, ALKBH5, PCSK1N, AGPAT2, SSR4, TNNT3, RACGAP1, MAGEF1, FOXC1, CWF19L1, HPRT1, HFE, ANK3, BST1, NMI, RAB1A, POLE4, DLL1, HLA-DRB3, INTS1, RNF126, TRIM14, LSM1, TNFRSF1A, CCND2, GLI3, FHL1

Column: 12920_2022_1306_MOESM3_ESM.xlsx-GO_gene_sets_used_in_the_GSEA-Unnamed_116
Caption: Additional file 3. GO and KEGG gene sets used in the GSEA
Genes (1161): PDPK1, G3BP2, CACNA1B, RPS27, SPCS3, BFAR, PRKAB1, RXRA, TP53, RIC8A, LZTR1, ARL3, ALK, RFXANK, PPM1F, SEMA4C, HLA-DQA2, RAF1, MAPK1, STAT5B, TGFB3, CRB1, PSMC3, IKBKB, EDARADD, ELOVL5, PMS2, SMYD2, BCL6, PLEKHG2, PPIA, ATP11C, RPS15A, PANK2, PDE6G, NUP155, TBCE, PIK3C2B, ASF1B, MALT1, GPR143, SMCHD1, GLRA1, UROD, ST6GALNAC6, LMOD3, RPS24, AMPD3, PLA2G6, PAX2, SETX, PELO, CYFIP1, NOL3, MYO9A, RAPGEF6, NPTN, PTPRO, TEK, ENOSF1, RPS7, DSP, CDKL5, CPEB4, NCK1, FANCL, MTX2, PPP1CA, RPL35A, VAV2, HSP90B1, JPH4, NUDT1, TERT, FANCC, ETFA, TNFRSF10B, STOML2, PSMB3, TTF2, ETHE1, TYROBP, RPLP0, ADAM17, CLDN5, DOCK7, PIGS, GRIN2B, TAC3, HLA-F, SGCE, ATP2B3, F11R, MEF2C, PENK, TIAM1, KIF1C, LARP7, TCP1, IL12RB1, SLC1A4, GRINA, NRIP1, DOK3, PGK1, EIF4E2, ARL13B, PMS1, CANX, SEMA3E, SREBF2, DNMT3A, NEUROD2, MSX2, CCL20, TFAP2A, CLTCL1, LZTFL1, GBA1, XRCC1, BBS7, PDE6B, MME, KLF9, WIPF1, BBS4, EXOSC3, TAF10, TRIP11, SAA1, ZBTB16, PLEKHJ1, NKX2-6, PEX11B, RYR2, PDZK1, CUL7, MCOLN1, PEX7, RRM2B, LETM1, PSMD3, IGF2R, OPA1, RPS19, SESN2, ZFYVE26, DPF2, GOSR1, PMPCA, COPA, PRMT2, PIK3R1, IARS2, AHCY, DHRSX, PAX9, MPZ, TUBA8, SLC16A2, SP1, CCL19, ITGB3, RHOQ, IRF6, RASA1, MTMR12, RAB9A, FLT3, GNE, HSPA6, BAD, PUS1, SRP72, RPL37A, USP10, COL7A1, ATP7A, HES6, ATP6V1B2, FADD, SFRP1, EIF2AK4, WDR5B, TPI1, KCNAB3, LBR, PTCH2, HNF4A, IL27, OFD1, TAT, HDAC4, PRKACB, EXOSC2, ARF1, ENPP3, MAGOH, ARF6, QKI, SHH, WRNIP1, ZSWIM6, SRC, CDK5RAP3, DLX4, HSPA8, LCK, FHL1, COMT, POLR3A, HLA-G, PA2G4, NPM1, ASNS, SGCG, TIMP1, PARP9, PEX5, SNAP23, HK1, ALG13, TAF1, WASL, SEMA4A, MTMR1, MC1R, MED12, LIN7A, MRPS16, ATP1A1, ARHGDIB, GATA4, FTSJ1, LEPR, ENTPD4, OR52H1, HERC1, PARD3, CD79B, BLM, IBTK, OR5M9, IFT172, TOLLIP, S100A14, HPX, SLC38A4, CDH23, PMM2, EPGN, TIMM8B, SMARCE1, ELN, POLD1, RPS14, MMP2, PIK3C3, TMOD3, IRS2, NDUFA13, TOP2A, PALLD, YTHDF1, PAX8, NPHP3, NONO, TRPM4, AURKB, RPS20, RASIP1, PMP22, HCLS1, L1CAM, SLC2A1, CDC42EP4, AP3B2, RAD54B, PIM1, IL12A, ABCA5, FECH, EIF2AK3, LBP, LOXL3, CHMP4C, PFKFB3, MUC6, CDC42, RAB11FIP1, NME1, GRK6, UBQLN4, GRN, TGFB1, PPP2R1A, SH3YL1, DNM1L, ZNF365, TIAM2, EVC2, HSPD1, USP28, GHRL, PPP1R3B, PGAM4, KLF4, GCKR, PLEK2, CAV2, TSEN34, UQCRB, FXR2, KIF11, RELA, NOS1, CCNB2, XPR1, GPAM, DICER1, ACAA1, GNAI1, NPHP4, LBX2, PSMC6, NXN, HACE1, RNF113A, VPS28, EPB41L3, TRIM25, HDAC10, PPP2R3A, MAL, ZNF408, PSMD12, SPIRE1, KLF5, AASS, PINX1, CYB5R2, KISS1, LTF, BMPR2, SLC39A8, OSBPL2, NFKBIZ, KIFC1, YY1, PAK2, P4HB, DOLPP1, WNT7A, CSF3R, PROP1, MRPL12, OAZ1, TNP1, ANKRD28, RIOK2, NLRP1, LEP, HUWE1, IL2RA, KCNMB4, CLASP1, ACTB, RGR, SDHC, VASH1, ITGA6, HMGCS1, EXT1, PDGFRL, OTX2, POF1B, CRIPT, XPO5, PLRG1, POLR1C, NF2, GFI1B, NLRP3, SH3GL3, NEB, TRIP13, NUP62, IL4R, MBD3, GATA3, KIF21A, SLC9A3, PHF8, CEP290, HRK, BCL2, SHANK3, IRGM, JUP, CAV1, ROCK1, LRRC32, NIPBL, ST6GALNAC5, GATAD2A, TRAF5, MKRN3, ZMPSTE24, GAS6, VEGFA, RBM10, AIFM1, BMP6, BRAF, CLIC4, FBXO31, CHST3, SLC1A7, SPTBN2, FUT8, FLNA, RANBP2, EFEMP2, KLHL12, CD8B, NDUFS3, IGFBP5, IFNA4, WDR26, SIRT6, BRCA1, BDKRB2, RAD51, GP1BB, DCC, ACSM3, MAP2K1, TUBGCP6, ZIC2, TSPO, ADAM15, RING1, KCNJ2, FOXP3, CNNM4, MMP9, RABGAP1, NDUFB8, FAM3A, TSPYL5, NEDD9, IL10, ZAP70, TMEM98, HYAL2, NR3C2, ADNP, IL1RN, PDE6A, STEEP1, TNFSF4, PIGA, TNNI3, MUC1, SIRT1, DECR2, WNT11, TBCD, ABHD6, SLC25A22, IL4, APOBEC3G, AP3B1, RRAS, PRKAA1, PTPN3, RAPSN, GRIK2, DPM1, TRH, ADIPOR1, LTBP4, PTEN, JAG1, CNOT6L, DPH3, DVL1, UCP2, MYBPC3, GTF2H5, B3GAT3, TAB3, VPS4A, GPX1, MX1, SQSTM1, RPS6, PPP1R12B, KLF11, PDXK, SLC25A19, TACR3, MID1, OR6C3, ARFGEF2, PSMA1, SEMG1, GALE, HEXA, TAOK2, GPC4, MYH7, DYNC2H1, SFTPB, KRAS, PAK1, OPA3, PPM1B, FBXO38, RPL11, ALOX15B, HSPA1L, FXYD5, DHX33, SNIP1, HGF, TNNT2, RSRC1, DPM3, LAMP2, LOC102724197, PHGDH, MAPKBP1, GAPDH, CCL2, COG6, PSMB8, BACH1, MAP1LC3B, ENPP2, TACSTD2, SSNA1, LAG3, FLT4, ANTXR1, SPRN, CLN5, SNX10, SLC39A13, MIF, SCARB2, RTN4, ATP1B2, CDK6, PRKACA, DISC1, ZDHHC24, TNIK, RHBDD3, P2RY12, FBXO7, ZBTB7A, CHST11, SMAD6, PARP16, GRB10, PPARG, NLGN3, ATM, GP1BA, PSMD11, CCDC22, TGM3, PINK1, TNRC6A, VHL, RELB, MKKS, MAP3K9, ITGAM, BIN1, ACTA2, TRIB3, AMMECR1, ABCB11, FBXL3, S100A2, MYCN, HSD17B4, GNL3L, PDCD4, PSMD9, RHOB, RAC1, MTRR, C12orf57, STK40, PRNP, PLCB1, STRBP, TREX1, LRP1, ZFP36L1, SETMAR, RPL27, ATP2A3, PML, SLC25A4, ITGB1, ARHGEF2, TBX3, GLYATL2, GLP1R, GPT, SPATA7, CTNNB1, NUP153, APOA2, TXK, NSD1, CAPN3, SULF1, BGLAP, GCNT1, DCHS1, BBS12, CAV3, SLC6A12, CASP3, AACS, GGA1, ARID4A, WRN, NCSTN, TPR, APOC1, ALOXE3, PXN, IFI16, YWHAG, OXTR, CXCL11, TGFBR2, CHD1L, OASL, NRAS, SLCO2A1, SLC2A9, SMARCD1, ALG8, POLG, OPRM1, UCK2, CTCF, SPN, SMARCA2, ASAH1, USP36, MR1, SLC25A23, EHMT1, CCL5, SGCB, CNKSR2, ADA, PSME4, MVK, HRAS, SDHB, OR4K2, ERCC2, HLA-E, PITX1, FAS, PLA2G3, PHF14, CHTF18, ALOX5, HELB, CACNG6, PDGFRB, TSG101, IL23A, COIL, EIF2B4, LGR5, HLA-DRB3, OR4D11, IL1RAPL1, NDP, RAB23, NDN, THRA, HOXA9, ANGPTL6, NPPC, IFT80, ASF1A, TRPV4, TOMM20, INSM1, TLR9, UROS, CNIH2, TTC19, TRIB2, CDC25B, LINS1, ATP2B4, ANGPTL2, PSMC3IP, FASLG, DUSP22, TMEM108, SCN1B, APTX, LTBP1, TNF, NRP1, MECP2, HSPA2, PIGO, APOA1, BMP2, CUL4B, ALPL, PUS7, IL1B, NFIA, ATP2C1, ADSL, CDK5R1, FBN1, BAG3, SYNJ1, ZBTB7B, IGFBP3, HOXB3, BDNF, KRT1, THBD, AKT1, ATP6AP2, ERCC4, SIX4, CPLX4, TGFBR3, RPS6KA3, STAT3, HSF2, YWHAE, GDF9, SLC25A24, RFWD3, TP53INP2, FOXE1, IFNG, RAB3GAP1, ZMYND8, ATG5, SELP, GIT1, EFNB1, SLC23A1, OAZ3, ADAM9, FRMPD4, HMGA2, NFIX, RBPJ, GNAO1, SMAD4, GNPTAB, MACF1, PPP3CA, ILKAP, TPM4, GLA, BLOC1S2, GDI1, GOT1, RPS10, NOVA2, ABCB4, PRKCD, DSEL, HSP90AA1, BMP7, STAR, NEDD4L, FANCD2, HMBS, DNMT3B, DNAJC5, BUB3, CD44, DVL3, TRAPPC2, INPPL1, NANOS2, GJB3, SFRP2, GPR37, ATP6V1G2, BCL3, APP, SMARCA5, SLC24A1, FGF17, WNK1, HLA-B, TSC2, POT1, PSMA2, NR6A1, TNFAIP6, MVP, LDB1, ZBTB20, RASAL1, NDFIP2, SOS1, CAPN1, MRPS2, CTBP1, NCAPG2, HMOX1, SYP, SMARCB1, ANXA7, PTGER4, CCR1, DEFB106B, WAC, IL2RB, BBS1, WBP11, THOC1, CAT, ST14, TPT1, DES, DNAL1, ADIPOQ, SLC44A4, PRKCA, TAL1, USP14, SPAG9, FXR1, BECN1, LGALS1, XYLT2, TAOK1, MST1, HSP90AB1, TLR3, PTPN2, MAP1B, CA4, HSPG2, MEGF8, NUP214, ITGA10, TLE6, ITGA3, AEBP1, TGFBI, POLR2H, MFN1, SPHK1, SLC30A10, ERCC3, LAMA1, WFDC8, HIGD1A, SCRIB, AMY1C, RPS11, SOX13, CDCA7, TRAIP, MAD2L1, HAO1, RAB14, PACS1, AQP2, UBE3B, BRSK2, TRIM44, JUND, ASPM, SNCA, PDE8A, SYK, TNNI3K, FZD5, INPP5D, TMEM176B, POLE, B3GALNT2, USP7, SRGAP2, PSMC2, EBPL, SIN3A, CAPN5, BCL2L2, CHST6, CDKL4, AKR1C3, SLC4A7, DDX11, RAD21, EED, IL20RA, B2M, TSN, GABRD, NPY1R, PHC1, CAPZB, PAK3, LRSAM1, ARL8B, LPL, CFTR, OR4D1, RB1, SMAD5, AMT, ISL1, PIK3CD, CD86, POMGNT1, AGPAT4, DKC1, SUPT5H, NOG, MTNR1B, LSS, MPL, HDAC2, CRTAP, GALT, DYNC1H1, SRY, VCP, TXNRD2, CCL25, SMC3, KLC2, UCHL5, BAZ1B, ARC, ISG15, CNOT10, CPNE1, REEP6, GLUL, NCF2, NOC2L, CD48, FKBP8, NUP133, MAP3K11, GNPAT, PGLYRP4, ANKRD26, RNF20, BCOR, ARID1B, SLC35A2, BCL2L1, LAMB3, SOD2, PPP1R12A, IL7R, NODAL, TMEM126B, TRPV2, CHRNA7, PRKCSH, PDE3A, NUS1, SLC12A6, MAS1, EIF2S3, LRP8, ABL2, VAX2, KLHL21, GDNF, SIAH2, OAT, NFKB1, CTLA4, PGM1, IGF1R, MRPS14, POMC, FANCM, RFPL1, AUTS2, STX2, SNTB2, TRIM46, KCTD1, NUP107, XRCC5, SH3GL2, TLR4, FGF21, GFM2, UFM1, KCNN3, LGALS3, SFI1, SNX16, NKX1-1, PIK3CB, PPID, NR2F2, PRAME, IKBKG, HAP1, CARHSP1, MSH2, WDFY3, CRKL, CCL21, CYFIP2, ATF3, KCNK3, SLC5A5, KEAP1, SCNN1A, RP9, SOD1, KCNA1, MORC2, B3GALT4, DTNBP1, PACSIN3, ARF4, APLP2, GALNS, INTS1, COG8, PTPN23, S100A6, IL2RG, FOXF2, KCTD13, FAM20C, COL13A1, SFMBT1, RACGAP1, CACNB3, SH3TC2, CXCL12, PIGY, FAT4, UBE2T, SLC10A7, PIN1, VPS16, MAF, ATP6V1A, ICAM1, PFKM, TMEM67, ERCC8, MAPK8IP3, STOX1, KIF5B, CANT1, CUZD1, ITK, RAB8A, TCHP, OR51I1, CD36, CHID1, TBL1X, PI4K2B, PARK7, PEX12, PLOD1, FOSL2, PLCG2, PAM, EIF2AK2, LACRT, RSPO3, SLC27A1, PDGFC, TRIM14, LYST, APLN, COL11A1, FRAT2, YARS2, IFT52, TRA2A, RBPMS2, RPS28, CDK8, PF4V1, FERRY3, CALM3, TEAD1, MYC, GLRX5, SLC30A3, SATB2, OGT, ITPR1, IFNW1, RSAD2, PEX14, CHFR, DLL1, PYGM, LSM3, KCNMB1, PIAS1, USP8, PDE3B, TNKS, DTNA, MYSM1, BBS2, GPT2, ATP1A3, JAK3, NUDT14, KRT17, FGR, WNT3, AMACR, ABL1, BMP5, NT5M, IMPA2, SPINK2, BSCL2, PPFIA3, SPPL2A, THUMPD1, UPF3A, HECW2, TMEM70, USP34, TERF2, RIF1, ROCK2, TNFRSF21, SET, PTPRC, PSMB10

Column: 12920_2022_1306_MOESM3_ESM.xlsx-GO_gene_sets_used_in_the_GSEA-Unnamed_117
Caption: Additional file 3. GO and KEGG gene sets used in the GSEA
Genes (1143): NFE2L2, ADNP, G6PD, KCNMB4, ZCCHC17, CASP2, PIGT, NCOR1, NUPR1, RPS9, TST, MTMR2, RPL38, CCL21, RXRB, NUDT1, IKBKG, SUPT6H, VPS33A, MYC, AAAS, UCKL1, LTBP3, OR5M10, DPM2, FGF17, UBE2T, RARA, ATF7IP, GJB3, JAK1, POLR2I, AP4S1, CYB5R1, ANXA6, OR2T1, IFT80, GDI2, OAS1, SOD1, WAS, SLC44A1, RNMT, MX1, LOXL3, BRCA2, MADD, SCARB1, RANBP6, SLC35A3, STXBP1, ELN, PRPS1, PDXP, CHRNA9, SQSTM1, ZFP36L2, ITGAM, SLC16A2, PDGFRA, MLYCD, RPS7, ATIC, TRIB3, RPS4Y2, MYO1G, TUBB3, TFAP2A, LCAT, AP3B2, PDHA1, AGTR2, TSPAN6, B3GALNT2, UCN, MDK, ZDHHC2, IL12A, MAP2, BECN1, STIM1, SYK, TIAM2, SVIL, SESN2, TTC12, DHX33, HLA-B, PAM, CHMP7, ATP6V0A1, MYH9, IL5, MN1, MFHAS1, PIGA, NT5M, TTN, TREM2, GRIK5, HLA-G, SETDB1, PPP2R5A, PYCARD, GPSM3, PEPD, EXOSC8, RAB23, COL1A1, PFKP, SYP, PTPN1, SLBP, CSNK2A1, TNFRSF19, RECQL5, MAP3K6, ERCC4, DDA1, RPL11, VAMP3, HMGCS2, SYT11, IDE, HTRA2, CFHR1, TSPYL2, TICAM1, SIRT6, TMF1, ELOVL3, F2RL1, ENPP2, XBP1, NKD1, PKD1, SLC4A8, SLC17A5, TWIST1, SPANXB1, LDHA, CCL23, GRB10, EVPL, DTNBP1, PNPLA2, CYFIP1, TOR1AIP1, EPN2, KCNA3, UBE2A, PPIG, CASP4, EXTL3, ALOX15, CD59, COTL1, PIN1, LTA4H, HIF1A, PEX12, FGF9, ZBP1, PSMB9, P4HB, CNKSR2, MAB21L1, ITGA1, HMGB1, FGF20, PITX2, PTPN11, TGFB1, SULT1E1, TNIP2, TFDP1, AACS, SYF2, VEGFA, KLRC4, HIF1AN, SCFD1, TREX1, REEP6, ESPN, PSMA1, STX8, TPR, SHANK3, YWHAH, HMGCL, PARP10, BMP6, DHX16, PTGFR, CCL7, CBL, CHRM3, GDF5, RPL21, LETM1, PPP2CA, IMPA1, PDLIM3, PLCG2, TCF4, ITGB3, FOS, FLAD1, SMARCB1, NR1H4, TOR1A, CDK8, PDGFA, CYP4F3, TUBB2B, LRRK2, SSB, FBXL17, LGALS9, LTBP1, SMARCC2, TNF, PLOD2, RPLP1, RRAS, AP3B1, MMAA, PODXL, GUSB, PRKACB, DLL1, NUAK1, RAC2, GDNF, DOCK8, CDK10, USP33, NONO, SUPT7L, FLRT2, NPHP4, OPN5, MIA3, DAZ3, PPARA, RAP2A, TULP3, PTPN6, FOXE1, BAMBI, RANBP2, SDHC, FDFT1, UQCRFS1, ATF4, ANKS6, MAP2K1, HMX2, SEMA7A, FBXO8, USP6, TRIM32, KCNG2, TMOD1, DNAJA1, TOP2B, IFT172, IFT74, NPHP1, POMT1, PIK3C2A, IPMK, MYCBP, MYEF2, PSMC3, RUNX2, CACNG1, PLSCR1, SF3A2, OSGEP, RASA2, NGDN, SLC26A6, LIPA, RHOBTB2, INA, P2RY6, BRCA1, HLA-DPA1, ASAH1, CARD11, DHX37, NSD1, SHROOM4, RSRC1, RBBP7, MGST2, TNXB, MICAL1, CDCA7, ARRDC3, CDK5R1, ARF6, LAMP1, ATG12, PSMD1, CLDN17, TUBB6, CHST8, CHD7, MAPKAPK2, GOLPH3L, POU5F1, BMP7, AKR1C3, NCF1, CACNA2D2, GABBR1, GNAI2, CCNB1, RRAGC, CD44, INSIG1, AVP, STAMBP, STARD7, TWIST2, RNF111, MEFV, FHL1, PRKCSH, INHBB, SMARCA4, IBTK, PXN, TBC1D7, PTCD2, FTO, ATM, TGFBR1, CXCL12, XRCC3, TXNRD2, SEMA5A, CD40LG, TOP2A, CALM1, SMCHD1, IRS2, GDI1, HK1, RAD18, STAC, NID1, EDARADD, BIN1, NARS2, DKC1, PRKAA1, CLEC4G, GSK3A, RCHY1, RFXANK, SPIRE1, PCNA, CTNNB1, COG5, SMAD3, DVL1, NCF4, NDEL1, HS6ST1, MDM2, CIDEC, ENPP4, MYF5, CEP152, SH3GL2, CHRNG, TTC19, BCL10, SLC39A1, FKBP6, S100P, SLC25A4, STEAP3, VCP, GRHL1, CDC73, TYRO3, SAA1, MVD, SH3BP4, SLC22A1, SOX8, BICD2, RNF31, COG6, LDLR, HSD3B7, GNAQ, ROM1, ROCK2, WDR73, TPM1, GLA, GPC4, CUL4B, COL6A1, CACNA1A, LTF, RPS11, SLC25A24, BAD, PIGC, STYXL1, MLX, USP46, GPX1, EED, SCNN1B, INVS, BNC1, UBE2B, HDAC4, KDELR2, CAV2, NEDD4, LTBP4, EXOSC2, RPS12, KLHL18, PRKD2, SOX14, PPP1CB, LRRN3, NDUFB8, ESPNL, NVL, BCL3, DLX4, INPPL1, KIT, SBF2, DGCR2, UCP2, TGM2, HLA-F, TNFSF15, NF2, PEX26, OR52N5, PEX19, CRELD1, CDC42, DLST, IFNA7, IL2RA, KIF25, NDN, CIC, SLC1A5, CDC20, SLC25A1, PSEN1, PHPT1, HCFC1, GREM1, COMT, PRKCZ, MINPP1, DAZAP1, PACS1, PQBP1, NEK2, USP22, COBL, NDUFAF1, RBMX, UBTF, C1RL, SIRT1, EIF2S3, STAT3, BCL2, IDH3A, ATP6AP1, TNFAIP3, TAOK1, PER2, NDUFV1, MFSD8, MESP2, NIPBL, WBP2, SFRP1, LINS1, TACR3, PPID, LDB1, CSF2RB, PCSK9, CEACAM1, PCSK5, MAP3K11, RAD17, S100A10, RDH11, CCND1, HOXB1, NLGN4X, HFE, ACTN4, IFIH1, MAPT, KCNA1, PTPN2, TMEM102, NPHS2, PNOC, STIL, ITPKA, TRHR, CCL20, JUN, RHBDD1, SMC3, SPAST, AQP1, CNTNAP1, FAT4, PHYH, RPRM, NHERF1, TNR, OR51I2, DNAJA4, ETFA, EXOSC1, APOM, GP5, PSMC1, DCX, RIOK2, ASCL2, GADD45B, RAC1, TSG101, CD3E, LGALS3, FTSJ1, PSMA3, PURA, PIK3CD, ATP6V0E1, PIK3CG, DNAJB2, RAB11FIP5, CYP17A1, CSTB, LSM5, CDKL1, B3GALNT1, ALOXE3, HEY1, WNK1, UGDH, MST1, DAG1, IRF1, COX4I1, SHC2, STXBP3, FANCA, AGPAT5, DST, HSPA8, ARHGDIG, ASNS, PIK3R1, HBB, CA4, IGF1, EXT2, RFNG, PRRT1, AURKAIP1, ABL1, TM7SF2, KLC2, BCL2L2, SLC35D3, DPM3, ARHGEF18, POLR3K, EIF2B2, PFN4, SFPQ, ITPR2, RNASEH2A, PRSS8, NANOS1, ITGA5, ARHGAP30, KIF14, LGALS1, CALCR, HSPG2, ATP1B3, GSTM2, SMO, CCL3, PLCB4, PHF5A, AASS, GOSR2, NEXN, NR2E1, FRMPD4, CD2AP, BCL2L1, RASGRP2, SIPA1L1, AEBP1, SCD, NCOA1, NOS1, RUFY3, ZMPSTE24, FXR2, GATA4, PSMD4, KIF7, PPP1CA, SH3GL1, CREG1, WDR26, TNFSF10, MFN2, TNFRSF10A, RAPH1, YBX1, SLC8A3, MAN2B1, DPM1, INSIG2, GLUD1, SRGAP2, GATA3, RNF130, STAR, RPS24, CHST11, POLB, LEPR, SAMD4B, STX7, B4GALT7, NTSR1, TSPAN14, SUOX, HSD17B4, GRB2, VCL, MAGEL2, BLM, HLA-DQB1, HIP1R, USP14, DNAJC11, ASB3, ZP3, IKBKB, NR2F2, NCK2, CRKL, PRKCD, TNNT2, CLEC7A, CDC42EP4, IL6ST, AMY2A, HIBCH, NOTCH1, PLCB1, ZNF703, FZD2, AQP3, TBC1D23, OFD1, SERPINA1, TRPV4, PSMD12, LAMC1, SPTAN1, GCH1, MDFI, SPHK1, SIAH2, DNAH1, PDE3B, HS2ST1, ZDHHC9, UROS, DICER1, LZTR1, PDE6H, TERT, PAK3, EIF2AK3, NPM1, REPS1, PLCL2, PHIP, SF3B3, RAD21, IMMP2L, ARRB2, GP1BB, SLC12A5, TRH, GMPPB, TNNT3, GMFG, RPS15, ODC1, AIP, WDR19, TERF2, ANAPC4, SOCS5, HAP1, FFAR1, SOX10, IDH1, PLA2G2D, TBX20, KRT18, BPI, COL1A2, AIFM1, WDR81, AVEN, RAB11FIP4, TMCO1, SLC26A11, IFNG, ATP12A, SERPINE1, MYB, RAB41, SLC19A1, P2RX1, RNF113A, XK, CAT, CUL7, RPL10, CLCN5, HESX1, IL2RB, DNAJB13, WDR45, GEMIN4, PINX1, NFKB1, RPS6KB1, SCN1B, CHN1, BRD4, TNNI3, RPS21, GNAI3, SLC35A2, CD200, THBS3, RYR1, COG4, PIGS, GOT2, CC2D1A, STC1, TRAF6, EEF1A2, CD96, MS4A1, RFXAP, KISS1R, BARD1, BST2, HTR2A, CRNN, SUV39H1, UGP2, ARHGAP9, SIN3A, BOK, BDKRB2, SLC6A13, TUBA1A, GPC3, AUTS2, IFT20, NEB, FBXL5, MMP1, PPP3CB, PIGQ, HSP90AB1, VAMP8, MBTPS1, TYROBP, ARFIP2, EFNB1, IL1RN, IRF6, ATRX, PICALM, MAPK1, ALDH18A1, AP4B1, CTLA4, D2HGDH, MC1R, LMNA, SSR3, PDGFRB, THBS1, YWHAE, SPAG1, MOCS3, MRPS2, MEIS2, VPS25, MTA3, CAPN3, ERCC5, APOA1, FANCG, VPS36, PSMD6, RNASE3, ATP6V1A, GPR143, SNX10, HLA-DRB4, KRT23, GCG, PARP9, LRRC32, LMAN2L, COQ6, LMX1B, TNFSF18, NOG, IL1B, WNT10B, PKN1, TTK, ATP1A3, YTHDF3, LCP2, ARX, GABRA5, BAZ1B, SOSTDC1, CLEC4D, RHOG, MMP3, SHH, MRPL43, GPM6A, NEK11, SLC20A2, FGFR3, PSMA2, LBR, THADA, CUL3, PARD6A, ERLIN2, SERPING1, CPSF3, RPS19, SMPD1, SLC6A8, JAG1, UBE3A, RPS3, SLC10A2, RBPJ, MX2, HELLS, NCAPG2, RAD51, RHOA, PEBP1, BBS9, ANXA11, FGFRL1, POLE3, APRT, P2RY12, SELPLG, MYLIP, CTBP1, ERCC3, SATB2, TP53INP1, ATCAY, PPP2R1A, TRMU, CDC40, IL4, ITGB4, ATP7A, MVK, PSAP, NFKB2, TMEM14A, SLC1A3, NUP93, ALG8, CALR, FYN, RAB8B, BTK, FZD5, TGFBRAP1, OBSCN, ENPP1, FLT3, PLN, TPSG1, ESAM, ALB, NME2, IDUA, AFF4, MTRR, PIK3CA, ANXA1, BMP3, ANTXR1, KCNN1, AXIN1, PAX2, RUSC1, WFS1, RBM10, SMAD6, PIN4, MBTPS2, CDK5RAP2, RUNX1, TLR3, VILL, POLR3A, AXL, GMNN, WWOX, TAF7, NR0B1, DYNC1H1, TWSG1, CD86, MAOB, SLIT2, MCTP1, VPS4A, LITAF, NEFH, DNMT3A, TRIAP1, RERE, TMEM127, PTTG1IP, APBA3, C9orf72, TSNAX, CAMK2G, POLR1C, LARP7, TCF12, PRKACA, ROCK1, PLAU, ASCL1, BGLAP, PPCDC, F5, LRP5, HSPA1A, SPINT1, ATP6V1B2, IL16, RAB27B, ETHE1, INPP1, GLI3, PSMD10, ARSA, KIF11, MRPL37, VAV1, MACF1, AURKB, OSTM1, PPP2R5D, FBXW7, CAV3, SRI, MRAS, GRIPAP1, NOS3, PDPK1, SLC1A4, IL18RAP, TSFM, LAMA3, HES3, BUB1, SND1, MAD2L1BP, RAB11A, NF1, RAF1, RFWD3, SFRP2, BCL6, LEF1, MAD1L1, SORL1, PFKM, CHRNE, JAM2, DYNLL1, HOXD13, CALM3, PPARG, VPS33B, NUAK2, PIGG, ATP6V1E1, TBCD, IL1RAPL1, POP1, PCYT1A, RRM2B, PRKAR1A, STK36, CERKL, APAF1, CDKL5, PRKAB2, MRPS12, ZDHHC23, NSUN2, SCN5A, BBS1, HACE1, DDOST, RPS10, PLEKHA1, DEGS1, STXBP6, PTEN, HRAS, PINK1, MAPK3, CAV1, GPR35, IMPDH1, MECP2, CANT1, PPP1CC, ATP6V1B1, HGF, FAM111A, CD74, PABPC1, PFKFB4, IFT57, MKS1, HBA1, ZDHHC1, PSMB4, PSMC4, PIK3C3, PSAT1, HSP90AA1, PRNP, DYNC2LI1, MYL2, PDZK1, OR4K13, FLNA, WNT7A, ARG1, CSNK1G1, SLC25A22, ALPL, TOMM7, TP53BP2, SH3PXD2B, INSR, SPOP, ASL, CFLAR, CRBN, ADA, NLGN2, GALK1, PLP1, DES, ZIC2, SLC2A1, YTHDF1, PAFAH1B1, DCC, STX17, TRAF3, TRIP13, UMPS, PRKRIP1, ACSL4, RGS2, WNT3, OR2T6, PRDM9, HSPE1, SRP54, FFAR2, THBS4, BGN, FBP1, RNF5, SLC12A9, SPRY2, RASA1, MYBPC3, CCR2
